Paper: PMC7619536
Gene lists read by software from the paper's tables and supplementary files (Rummagene). Names were converted to human gene symbols, whatever the organism studied; row order is not kept.

Column: v1.xml-Table_2-Protein_name
Genes (16): COL4A2, COL4A3, COL4A4, COL4A5, COL4A6, COLGALT1, COLGALT2, FKBP10, FKBP14, P3H1, P4HA1, PLOD1, PLOD2, PLOD3, PPIB, SERPINH1
